Gene lists read by software from the paper's tables and supplementary files (Rummagene). Names were converted to human gene symbols, whatever the organism studied; row order is not kept.

Genes (5): GALNT2, HAND2, MAPK8IP2, SDR9C7, SELENOP
Column: 41368_2022_Article_210.nxml--Gene_id; 41368_2022_Article_210.nxml--Gene_name
Caption: downregulated (Fig. 6b). The upregulated genes were PLK4, RHOC, CHEK1, P4HA2, LEMD1, TMEM244, MICAL2, SLC15A**3**  The risk coefficient corresponds to each clinical phenotype and geneP4HA2RBPMSPGAP1FAM149ARHOCPRPF40ASMAD3WDR81USP35

Genes (9): FAM149A, P4HA2, PGAP1, PRPF40A, RBPMS, RHOC, SMAD3, USP35, WDR81
Column: 41368_2022_Article_210.nxml--Gene

Paper: PMC9807648
